Paper: PMC11233299
Gene lists read by software from the paper's tables and supplementary files (Rummagene). Names were converted to human gene symbols, whatever the organism studied; row order is not kept.

Column: 415_2024_Article_12455.nxml-Table_1-Unnamed_0
Genes (40): SOD1, ANXA1, SQSTM1, ANG, SETX, C9orf72, PFN1, SPG11, CCNF, ALS2, ATXN2, KIFAP3, CHRNA4, DCTN1, KIF5A, TIA1, PON1, VCP, NEK1, SS18L1, TUBA4A, OPTN, CHRNB4, EWSR1, TBK1, FIG4, CHCHD10, VAPB, SIGMAR1, FUS, UBQLN2, C19orf12, TARDBP, TAF15, MATR3, CHGB, CFAP410, NEFH, DAO, ELP3
